Paper: PMC10242145
Source: Rummagene, which extracts columns of genes from supplementary tables. Genes are given as human symbols even where the study used another organism, and not in the table's order.

Column: DataSheet1.XLSX-Enriched_genes-Unnamed_1
Caption: Click here for additional data file
Genes (659): IL18, SLC22A4, DHRS9, SLPI, SLC6A6, RAB27B, FCER1G, CAPN3, DPYS, C21orf91, GPAT3, GLUL, IER3, SHISA2, MYO6, NPR3, ATP1B1, SEMA7A, BLNK, ARHGAP6, BCO2, GINM1, LY86, SHTN1, TXNIP, TTC21A, ARHGAP15, TNFAIP2, DNASE1L3, RAB11FIP5, PDLIM1, SLC43A3, PTGIR, MARCHF3, OLFML2B, KIT, NAV3, PTPN12, NAV1, RNF144B, ITSN1, FOSL2, APOE, MANSC1, HLX, SPINT2, ADORA3, CHI3L1, GPR82, TMEM51, DOCK1, MAP3K9, MRC2, PLAU, EPB41L2, HRH4, RAB31, STXBP1, LMO3, TMEM170B, KCNJ2, FGL2, ANPEP, MAPK4, ADA2, LONRF3, LYN, VCAN, FFAR2, SEL1L3, NFAM1, JAML, IL33R, SLC8A1, TRIB1, SAMSN1, SORL1, PLBD2, ALPL, OS9, ABHD2, GPR34, SLC71A2, GPR146, RGS18, XPO6, DACH1, STAP1, NIBAN2, ELL2, IFIT2, GNB4, LITAF, ESYT3, PIK3CB, SDCBP, MCTP2, CSF1, CRYBG3, CD28, NAGK, SLC46A2, IL9R, STK3, IFIT5, NADK, CCR1, KIAA0513, CD68, ALDH1L2, TMEM92, MREG, TEK, ADAMTSL4, MPIG6B, PGLYRP1, GPR55, ECM1, FRMPD4, DGAT2, NLRP3, GPR37, CTBP2, TEC, MMP9, QPCT, IL18RAP, STK38L, PLEK, SERPINB6, COXFA4L3, LGALS8, RNF24, VLDLR, EDDM3B, P2RY12, ROGDI, GFI1B, AHR, FOLR1, FLT3, ADGRG6, F13A1, RAB3D, RELT, FAM135A, HERC5, ETS2, SGK1, MEF2C, ALOX5AP, GPR157, HIP1, H2BC3, HMOX1, MZB1, RBM47, CLIP1, RIGI, TLR4, ADAM19, NR2E1, CEBPD, CKAP4, ADRB2, SMAD9, GAA, RARA, B4GALNT1, HSH2D, PLCL1, GAB1, CHST15, BHLHA15, GPR160, SOX13, BCL2L14, IFNGR1, TDRD1, FES, ADGRE3, GNG11, CAMKK1, PLOD1, C19orf38, RASSF8, PTGS2, IFNGR2, IL15, ACSL4, TBC1D9, PELI1, LRRC25, SKAP2, SLC18A1, GATA1, C5AR1, ASPH, PIP5K1B, SCIN, RPS6KA2, VSIR, P2RY1, PLAUR, TSPAN2, ACVR2A, AMBN, PRKCD, SNX18, C3, PPBP, ACVR1B, PLXNC1, VDR, MARCKS, ELL, S100A12, CCDC63, LTBR, RSAD2, PARP12, UPP1, ASAH1, TLR8, PMAIP1, ABHD17C, EGLN3, DENND11, NHSL2, FXYD6, R3HDM4, CD40LG, CA13, PPM1H, WLS, THEMIS2, TGM3, MRC1, EPS8, ACSL1, BTK, PSTPIP2, HOMER3, PDSS1, AOC1, PLEKHM3, OAF, SPP1, HTR7, MSL3, HHEX, LPCAT2, VNN2, LTF, SLAMF8, ZBP1, MMP19, KCNE3, CHPT1, LTB4R, PTPRO, CCSER1, KLHL13, LTB4R2, RNF39, NUMB, EVI2B, SPI1, S100A9, CCL21, TRIM72, FN1, RNF19B, FAM111A, PDE5A, BST1, SNX24, CARD9, MAF, ELOVL3, DAPP1, CERS4, IL13RA1, CUEDC1, SGK3, DAGLA, GCNT3, TASL, XCR1, IL6R, PAM, NFE2, ATP8B4, SLFN14, THBS1, IFIT1, PPCDC, CD14, TREML1, TRAT1, C1R, EPHX2, LIX1, MXD1, C9orf152, ARHGAP32, SEMA6B, CIDEB, P2RY14, PLEKHA5, SOD2, DUSP2, GNG10, ANKRD33B, SULT1A3, SASH1, TNFSF9, IL5RA, HNMT, TGFBI, DAPK2, RIMBP2, TSPAN13, SLC40A1, KCNQ1, GAPT, MALRD1, TMEM154, ANXA4, CCDC158, ANG, MCTP1, C1RL, ADAMDEC1, POU2AF1, TBXAS1, SERPINB8, ERG, ADGRE1, HECW1, JDP2, PHETA1, RNF13, ASIC4, SPHK1, PGD, SLC2A5, NRP2, PTAFR, MARCHF11, MMP25, SIRPB2, FBLN2, MYD88, NOD1, CAMK1, DYNC1I1, THY1, GALNTL5, MEGF9, PNP, ADGRA3, TNFRSF1B, CASP1, ANTXR2, IRF7, NCF1, ARHGAP22, CREG1, CTNND1, TIFAB, ANK1, TIMP2, CFP, PLCB4, LONRF1, CERS6, LYZ, LIN7A, XK, EMB, SMAP2, FAM20C, FAM111B, SESN2, CCRL2, SELL, MBOAT7, RAMP2, TNFRSF21, TSPAN12, RNASEL, PLD1, NCF4, MRAS, TIE1, GPCPD1, IFITM3, TRPM2, ZNF648, TFEC, TSPAN33, PRAM1, CYBB, AMPD3, ICAM1, TMEM140, EOMES, IGSF6, MILR1, TIAM2, HK3, GALM, CD302, NACC2, VAT1, MBOAT1, CSF3R, VASP, FHL3, SERPINB1, IL1RAP, CRISPLD2, UBE2D1, MB21D2, MAOA, TIMP3, SYTL3, SH2D6, AGPAT2, EDAR, NKD2, CNR2, ZNF462, CD207, GPAT4, SH3BP4, HERC6, LAPTM4A, A2M, ANXA1, CTTNBP2NL, SERPINB10, CDA, TMEM47, RHEX, LGALS3, MTARC2, CADM1, RNASE4, SCN2B, G0S2, LPAR6, TUBB1, PLPPR2, LRG1, TCF7L2, ADGRG3, MYCL, ISG15, CD244, JCHAIN, PRR5L, SMOX, MXI1, IPMK, ARHGAP24, CD9, CD101, NUDT7, GADD45A, TNFRSF8, SULF2, ATP6V0A1, BCL2L15, GPBAR1, ADGRE5, TMEM144, TREM1, BATF2, GCNT1, TNFRSF19, RNF128, PLEKHO1, SLC16A3, RAB20, MIIP, CYP1B1, RALB, BMX, RAB7B, ANO10, OLFM1, TGM1, LY9, LRRC70, MED12L, CEBPB, LRRK2, THBD, TNFRSF1A, ARRDC4, ARHGEF10L, SLC15A3, DYSF, AIF1, CXCR4, STEAP4, KDM6B, TMOD1, ADGRL2, IL1R2, F11R, CCNJL, ALOX5, LY96, CYSLTR2, KCNT1, CCPG1, F5, KLF5, PLBD1, TBC1D8B, SLC16A14, OLR1, KLRB1, TYROBP, B3GNT5, TENT5A, RP2, SERINC2, NXPE3, CDS1, ULBP1, CALD1, SLC6A4, SULF1, SMIM3, SRGN, DOK3, CA8, SH3BP5, CD163, VNN1, ITGB3, GRN, SH2D4A, SLC37A2, GALNT3, SLC45A3, THEMIS, ALOX15, PIK3AP1, CSF1R, PADI2, PPP1R3B, TDRD7, TALDO1, STEAP3, CXCL8, DBN1, TMEM106A, TNFSF11, HCK, RNF149, TNFRSF17, CMKLR1, TNFSF13B, CCDC170, STX11, FCRL6, CST3, CLIC2, HACD4, GCSAML, FGR, FNIP1, TC2N, MS4A2, TUT7, ARHGAP10, ZNF768, TNNI2, CFD, FNDC3B, CEBPA, CLEC7A, ABLIM3, PARM1, NFIL3, SRC, CLEC2B, BCL6, CDK14, HNRNPLL, DTX3L, SNX10, LMO2, WDFY3, CR2, CDKN1A, SLC39A8, FCER1A, ADAM8, BLK, GPR141, ABHD5, SLAMF7, ASAP3, SH3BGRL2, P4HA1, PLA2G4A, PKIB, C4BPA, CORO2A, DSC3, GPR84, TLR2, LTC4S, LRMDA, ACVRL1, OAS2, SERPING1, ADAM28, CSF2RB, EMILIN2, PHACTR1, DIXDC1, MET, IL10, HFE, SPRED1, MOXD1, SIDT1, EGFL7, UBTD1, ARL11, CKB, IL27, CCR3, PXN, RASGRP4, ARAP3, ABCA9, TMEM255B, C2, FLVCR2, BACH1, SLC36A4, CCM2L, CDC42EP4, BCL2A1, SLC7A7, PLXDC2, BHLHE41, INSIG1, SLC11A1, PAK1, MERTK

Column: DataSheet3.XLSX-Heatmap_co-expressed_genes-Unnamed_9
Caption: Click here for additional data file
Genes (529): NKD2, INSIG1, PIK3CB, CASP1, SLPI, CEBPB, H2BC3, ISG15, NUMB, ACSL1, TIAM2, LTF, ADA2, TNFRSF8, ACVR1B, PLBD2, RNF19B, SLC6A6, RNF24, MAOA, P4HA1, EPHX2, ALOX5AP, SERPINB1, CALD1, JCHAIN, PPP1R3B, LYN, CSF3R, PLXDC2, CCPG1, PLAU, C19orf38, LTB4R2, CRYBG3, CA13, TMEM154, TGM1, ASIC4, VAT1, PLPPR2, MSL3, ROGDI, TNFRSF1A, DACH1, PXN, CHPT1, SLC11A1, PLXNC1, FCER1G, CYP1B1, VLDLR, LIN7A, IFITM3, KCNJ2, ADAM8, GNG11, TALDO1, TSPAN33, C2, NXPE3, SRC, PADI2, IER3, ATP6V0A1, TMEM170B, CRISPLD2, RAMP2, OAF, IL1RAP, HTR7, MANSC1, PRAM1, PMAIP1, DYNC1I1, OLFML2B, SOX13, MARCKS, CFD, UPP1, MERTK, LTB4R, TNFRSF1B, CFP, HLX, ALOX5, TIMP2, FNIP1, SLC40A1, IL15, DOK3, BCL2L15, RELT, ABHD2, CCDC158, TNFSF13B, HFE, CXCL8, KIAA0513, NFAM1, SH2D6, AMBN, PARM1, ADGRE3, UBE2D1, CD9, RNF13, IFIT5, SMAP2, TCF7L2, C4BPA, VNN2, GPAT3, MMP19, MRC1, PTAFR, BLNK, IL1R2, SPI1, THBS1, HK3, SDCBP, TBC1D8B, CIDEB, MB21D2, THEMIS2, BTK, PLEKHA5, EMB, GALNTL5, ATP1B1, C5AR1, HMOX1, MILR1, DOCK1, LITAF, LPAR6, TMEM144, PKIB, KCNT1, CCSER1, ADGRE1, MALRD1, HRH4, JDP2, NLRP3, NPR3, ANG, ARAP3, CAMK1, PDLIM1, SNX18, LTC4S, ANK1, CCR3, ADAM28, SASH1, OS9, VASP, EVI2B, PSTPIP2, GRN, TBXAS1, NAV1, MYCL, FAM111B, COXFA4L3, CDS1, GPCPD1, FLT3, HIP1, SLC8A1, CLEC7A, XPO6, CLIC2, PAM, MBOAT7, FRMPD4, IL18, ADORA3, ALDH1L2, IL9R, ABHD5, ECM1, CARD9, ESYT3, PLCB4, PTGS2, CSF2RB, SERPINB10, SORL1, GATA1, IGSF6, BST1, PLOD1, CUEDC1, ARHGEF10L, ANXA4, MIIP, TGM3, ADGRG3, GCNT1, PHACTR1, ADAM19, LY96, LONRF3, APOE, SMIM3, SLC7A7, RP2, KCNQ1, ABCA9, MAPK4, CD302, PNP, GALNT3, GNG10, SIRPB2, CHI3L1, PLEKHO1, SLC71A2, SOD2, SULF2, FN1, SEL1L3, VDR, TXNIP, S100A9, LAPTM4A, GPBAR1, IL27, THBD, ADGRA3, PPBP, ACSL4, TFEC, RNASE4, RAB31, LGALS3, SLC43A3, P2RY12, BCO2, TIMP3, SLC18A1, C3, TIFAB, MET, RAB3D, NFE2, TUT7, ASAP3, CCDC170, ASAH1, ANO10, SNX24, IRF7, RPS6KA2, FFAR2, CCDC63, RNF128, ELL, TMEM92, GALM, GPR160, BMX, P2RY1, DGAT2, DPYS, STXBP1, AGPAT2, EGFL7, CSF1R, C21orf91, SERPING1, IFNGR1, IL5RA, GCNT3, HNMT, F13A1, BLK, TDRD1, ANKRD33B, NCF4, DENND11, R3HDM4, IPMK, ADGRE5, TREML1, FLVCR2, CD207, IFIT2, MZB1, PPM1H, RAB20, CMKLR1, FOLR1, GAA, SLC22A4, NADK, RNF39, GLUL, GPR84, ABHD17C, GAB1, PLEKHM3, GAPT, TNFAIP2, NIBAN2, QPCT, ACVR2A, ZBP1, RNASEL, ABLIM3, RHEX, MS4A2, SLC39A8, CTTNBP2NL, WLS, STK38L, RIGI, SERPINB8, TIE1, SPINT2, BATF2, IL10, CD68, TSPAN2, SLC16A3, GFI1B, DAGLA, GINM1, SEMA6B, SH2D4A, F11R, CEBPD, OLFM1, LRRC25, PTPRO, EMILIN2, MXD1, SIDT1, BCL2L14, PTPN12, ARHGAP6, SCIN, TMEM140, CLIP1, CERS4, KLHL13, ACVRL1, DTX3L, CTBP2, CYBB, DSC3, CDA, HECW1, KCNE3, TNFSF11, NCF1, EPB41L2, STX11, FAM135A, AIF1, ADGRL2, WDFY3, SYTL3, CD163, MRAS, KDM6B, SLC15A3, MCTP2, A2M, VNN1, CCM2L, SERPINB6, OLR1, PHETA1, ALOX15, TNFRSF17, IL33R, TUBB1, PTGIR, NHSL2, HERC5, DUSP2, PGLYRP1, SULT1A3, MPIG6B, TRPM2, SULF1, PLBD1, HERC6, CHST15, ARL11, TEK, GNB4, EPS8, CCL21, TMOD1, IL18RAP, RALB, SPRED1, DHRS9, C1RL, SGK1, IFIT1, MCTP1, ZNF462, TLR8, LYZ, CYSLTR2, SLC37A2, MMP25, CREG1, PDSS1, SMAD9, IL13RA1, RNF144B, TGFBI, LTBR, PRKCD, G0S2, KLF5, AOC1, CCRL2, CKAP4, CAMKK1, SGK3, UBTD1, FOSL2, NACC2, B4GALNT1, CAPN3, CD14, SERINC2, EDDM3B, CTNND1, TNFRSF19, MRC2, NAGK, ZNF648, SLAMF8, STK3, MBOAT1, LRG1, RBM47, RASGRP4, C1R, TBC1D9, PDE5A, ZNF768, CCR1, GPAT4, DYSF, FAM20C, BACH1, ULBP1, FES, FHL3, ATP8B4, VSIR, CADM1, SHTN1, TNFSF9, TMEM47, OAS2, LONRF1, PARP12, FNDC3B, TNFRSF21, ADAMTSL4, PAK1, CKB, ICAM1, RAB11FIP5, SLC2A5, ARRDC4, FBLN2, PGD, FGL2, PLAUR, BCL6, STEAP4, PPCDC, ARHGAP15, SPHK1, TTC21A, LRMDA, TREM1, ARHGAP32, SLC46A2, MMP9, SH3BP5, SEMA7A, TMEM106A, TRIM72, FAM111A, MYD88, NRP2, ITSN1, MEGF9, TASL, FXYD6, VCAN, CD101, CNR2, SH3BP4, PLCL1, CST3, CDC42EP4, MOXD1, STEAP3, TLR4, LGALS8, HHEX, SPP1, CDKN1A, NUDT7, CEBPA, NFIL3, TSPAN13, S100A12, TLR2, TSPAN12, NOD1, RARA, TYROBP, ARHGAP22, SMOX

Column: DataSheet3.XLSX-Heatmap_Species_-_TF-Supplementary_file_3_The_expression_levels_of_genes_in_cluster_1_in_pigs_humans_and_mouse_in_Figure_3
Caption: Click here for additional data file
Genes (31): TFEC, MYCL, CEBPB, KLF5, NFE2, GATA1, BACH1, LITAF, PARP12, SMAD9, SPI1, VDR, HLX, DACH1, CEBPD, ZNF768, IRF7, JDP2, FOSL2, BCL6, RARA, BATF2, TCF7L2, ZNF648, TF, LTF, HHEX, MXD1, GFI1B, CEBPA, NFIL3

Column: DataSheet6.XLSX-neutrophil_enrGene_lmrGene_anno-Unnamed_1
Caption: Click here for additional data file
Genes (109): LTB4R, C1RL, RNF144B, MCC, S100A12, CD9, NCF4, ELL2, TIAM2, PLPPR2, ARHGAP24, MREG, ARHGAP10, JAML, PAM, CKB, TBC1D9, NAV3, TRIM72, PLEKHM3, CKAP4, SLC11A1, KIAA0513, MPIG6B, PIK3CB, ANKRD33B, FHL3, ADGRL2, PKIB, RPS6KA2, KDM6B, MERTK, SPINT2, ELL, TREM1, ADGRE5, GAB2, MBOAT1, CFD, TGM1, NPR3, UBTD1, FOSL2, CAMKK1, VSIR, ACVR1B, TNFRSF8, ITSN1, CCSER1, LYN, PARP12, EPB41L2, RNF149, ASPH, CAPN3, TEC, TNS3, TSPAN12, KIT, UPP1, ABHD2, CADM1, ESYT3, SDCBP, TMEM140, PLXNC1, HSH2D, ERG, TBXAS1, C5AR1, AGPAT2, NFE2, CCNJL, TMEM92, NACC2, TIE1, MXD1, CSF1R, TENT5A, PPM1H, SLC45A3, MAOA, SPI1, IL1R2, TNFSF13B, CA8, DAGLA, HECW1, TRPM2, PGD, NRP2, GFI1B, CHST15, ALOX5, MAP3K9, RARA, CHPT1, CCDC158, MOXD1, GPR141, TALDO1, SKAP2, G0S2, CSF1, ANTXR2, SNX10, RAB31, ARHGAP32, SLC6A6
